Paper: PMC11150407 (part 19 of 37)
Gene lists read by software from the paper's tables and supplementary files (Rummagene). Names were converted to human gene symbols, whatever the organism studied; row order is not kept.

Column: 41467_2024_48953_MOESM6_ESM.xlsx-Table_S3-5-Unnamed_4
Genes (909): AADAT, ABCA1, ABCA3, ABCB1, ABCB11, ABCC3, ABCC8, ABCG8, ACAD8, ACADL, ACADM, ACOT8, ACSL1, ACSL3, ACTA1, ACTL6A, ACTN1, ACTN2, ACTN3, ACTN4, ACTR2, ACVR1, ACVR1C, ACVRL1, ADCY1, ADCY3, ADCY4, ADCY5, ADH1A, ADHFE1, ADK, ADORA2B, ADRA1D, ADRA2C, AFMID, AGO3, AGO4, AGT, AGXT2, AKAP9, AKR1C1, AKR1D1, AKT3, ALAS1, ALAS2, ALDH1A1, ALDH2, ALDH3A2, ALG10B, ALPP, ALYREF, AMACR, AMT, AMY1A, AMY2B, ANGPT1, ANGPT2, ANXA1, AOC1, AOC2, AOC3, AOX1, AP1B1, AP1S1, AP1S3, AP2B1, AP2S1, APAF1, APC, APH1A, AQP10, ARF1, ARF3, ARG1, ARHGDIA, ARID3A, ARSB, ART1, ATF1, ATG12, ATP1A3, ATP1B1, ATP1B3, ATP2A2, ATP5F1A, ATP5F1C, ATP6V0C, ATP6V0D1, ATP6V1E1, ATP6V1G2, ATP8B2, AVP, AXIN1, AXIN2, B3GAT1, B3GAT3, B3GNT5, B4GALT1, BAD, BAG4, BATF, BATF3, BCHE, BDH2, BGN, BIK, BMPR2, BRAF, BRCA1, BRF1, BTG2, C1QA, C4A, C5, C6, C8B, CA2, CA4, CACNA2D2, CACNB4, CAD, CADM3, CALCB, CALM1, CAMK1, CAPNS2, CAPZA2, CARD8, CASP8, CASP9, CASR, CAV3, CBX4, CCK, CCL11, CCL25, CCNB1, CCR1, CCT2, CCT4, CCT6A, CD28, CD3G, CD40, CD86, CDC14A, CDC20, CDC25A, CDC6, CDK1, CDK7, CDKN1A, CDKN1B, CDKN2A, CDKN2D, CELA2A, CENPE, CERS6, CFH, CHEK1, CHEK2, CHKB, CHRM1, CHRNA1, CHRNA3, CHRNB4, CHRNE, CHST7, CHUK, CISH, CKM, CKS1B, CLTC, CMA1, CNOT10, CNR1, CNTN6, COL1A1, COL1A2, COL4A2, COQ2, COX7B2, CPA3, CPLX1, CPSF1, CPSF2, CPSF4, CPSF7, CPT1A, CPT1B, CREBBP, CRTAM, CRTAP, CS, CSF2, CSGALNACT1, CSH1, CSNK2A1, CSNK2A2, CTNNB1, CTSL, CUBN, CXCL12, CYP11B2, CYP26B1, CYP2C19, CYP2C9, CYP2S1, CYP46A1, CYP4A11, CYP7B1, CYSLTR2, DAB1, DAPK2, DARS1, DCC, DCX, DEFB119, DFFB, DGAT1, DHRS3, DIO1, DIS3, DKC1, DKK1, DLG1, DLG3, DLG4, DNM1, DPYS, DRD3, DSP, DUSP1, DUSP3, DUSP4, DUSP6, DUT, DYNLL1, E2F1, EDEM1, EDEM3, EDN1, EDN2, EED, EEF2K, EGF, EGLN1, EGLN3, EGR3, EIF1AY, EIF2B3, EIF3A, EIF4A1, EIF4B, EIF4EBP1, ELMO1, ELOVL5, ELOVL6, ENDOG, ENTPD2, EPAS1, EPHA8, EPHX1, EPN1, EPO, ERCC2, ESR1, ETHE1, EXOC8, EXOSC6, F10, F11, F12, F9, FABP4, FABP6, FANCA, FANCM, FAS, FASN, FBXO2, FBXW11, FBXW4, FBXW7, FEN1, FFAR1, FGF1, FGF16, FGF19, FGF2, FGF4, FGF8, FGG, FLT1, FMO3, FN1, FOS, FRS2, FSHB, FURIN, FUT4, FZD1, G6PD, GAA, GAB2, GABBR1, GABRA1, GABRA2, GABRB3, GADD45A, GALNT6, GBA1, GBE1, GBF1, GBP6, GCKR, GDF15, GGT5, GGT7, GINS1, GJB1, GJC1, GJD3, GK, GLA, GLCE, GLS2, GLYCTK, GNA15, GNAI2, GNAL, GNAQ, GNB1, GNG12, GNG13, GNPNAT1, GOT1, GOT2, GPC1, GPLD1, GPR68, GPX2, GPX3, GRIA3, GRIN2D, GSK3A, GSK3B, GSR, GSS, GSTM1, GSTM3, GSTM4, GTF2A2, GTF2H3, GUCA1A, GUCY1A2, GUCY2F, GZMB, H2AC14, H2AX, H2AZ1, H2BC12L, H3-3A, H3-4, H4C13, HADHA, HBA1, HDAC1, HDAC3, HDC, HEBP1, HELLS, HEMK1, HEXA, HEXB, HGD, HGS, HLA-C, HMGB1, HMGCS1, HMGCS2, HMOX2, HRAS, HSD17B4, HSD3B1, HSD3B2, HSP90AA1, HSP90AB1, HSPA2, HSPA4, HSPA5, HSPA6, HSPA8, HSPB2, HTR1D, HTR1F, HTR5A, IDI1, IDUA, IFNA1, IFNA14, IFNGR1, IGF1, IGF2BP2, IGFBP6, IL10, IL13, IL1B, IL1R1, IL1R2, IL2, IL4R, IL5, INMT, IPMK, IRAK1, IRS1, ISG15, ITCH, ITGA1, ITGA3, ITGA4, ITGA5, ITGB1, ITGB3, ITGB5, JAG2, JUN, JUND, JUP, KCNA1, KCNG2, KCNH4, KCNJ10, KCNJ16, KCNJ9, KCNK10, KCNMA1, KEAP1, KERA, KIRREL2, KLK2, KREMEN2, KSR1, L1CAM, LAMA2, LAMA3, LAMB2, LAMB3, LAMB4, LEFTY2, LEP, LHB, LHCGR, LIG1, LIG4, LIMK1, LNPEP, LPL, LRIG1, LRP2, LRRFIP1, LSM10, LSM2, LTB4R, LUM, LY96, LYN, LYPLA1, MAN1A1, MAOA, MAP2K1, MAP2K2, MAP2K3, MAP2K5, MAP3K1, MAP3K14, MAP3K2, MAP3K20, MAP3K3, MAP3K4, MAPDA, MAPK10, MAPK13, MAPK14, MAPK15, MAPK3, MAPK8, MAPK9, MAPKAP1, MBD1, MBD3, MBTPS2, MCF2, MCM8, MCTS1, MDH2, MDK, MED1, MED4, MEF2A, MEF2C, MEF2D, MGLL, MITF, MLXIPL, MMP1, MMP2, MMP7, MMP8, MOCOS, MRE11, MRI1, MST1, MT-CO3, MTERF3, MTMR4, MX2, MYBPC3, MYEF2, MYH2, MYL4, MYO6, NAPA, NAT2, NBN, NCBP1, NCBP2, NCF4, NCOA1, NCOA3, NDUFC1, NELFA, NFATC2, NFATC3, NFATC4, NFIX, NFKB1, NFS1, NMI, NMNAT1, NMNAT3, NNMT, NOD2, NOG, NOS3, NOSTRIN, NOTCH1, NOTCH4, NPFF, NPY1R, NR4A1, NRBP1, NRG1, NRG2, NRXN3, NSF, NSUN2, NT5C1A, NT5E, NTHL1, NTRK1, NUCLEOLIN, NUP214, OCRL, ODC1, OFD1, OLAH, ONECUT1, OPN4, OPRK1, OR1J4, OR2L3, OR2L5, ORC2, OXCT1, P2RY14, PAK1, PAK2, PANK1, PANK4, PAPSS1, PAPSS2, PAQR7, PARD3, PARP2, PAX4, PAX5, PC, PCSK1, PCYT2, PDE3B, PDE6G, PDE6H, PDGFD, PDGFRA, PDHA1, PDHA2, PDP1, PDPK1, PDYN, PFAS, PGAM1, PGAP1, PHYH, PICK1, PIGP, PIK3C2B, PIK3CB, PIK3R5, PIKFYVE, PIWIL2, PKLR, PLA2G12B, PLA2G2C, PLA2G2E, PLA2G2F, PLA2G4A, PLA2G4C, PLAUR, PLD6, PLEKHA6, PLK1, PLK3, PMM1, PMM2, PNPLA8, POLA2, POLE, POLR2A, POLR3GL, PON3, POU2F1, PPA1, PPCS, PPP1CA, PPP1R12A, PPP1R12B, PPP1R14C, PPP1R1B, PPP2CA, PPP2R1A, PPP2R5C, PPP2R5D, PRF1, PRKACB, PRKACG, PRKAG2, PRKAR1B, PRKCA, PRKCB, PRKCD, PRKCE, PRKCG, PRKCI, PRLR, PRNP, PSAT1, PSEN1, PSENEN, PSIP1, PSMB9, PSMC6, PSMD14, PTCH1, PTGER1, PTGIR, PTH, PTK2B, PTPN11, PTPN2, PTPRC, PVR, PXN, PYCR3, PYGL, RAC1, RAD21, RAD52, RALBP1, RANBP1, RARS2, RB1, RBP2, RBSN, RBX1, RCC1, RDX, REC8, RELA, RFC2, RFC5, RHOA, RHOG, RIGI, RIPK3, RNF135, ROCK1, RPA3, RPL21, RPL22, RPL24, RPS6, RRAS, RRM2, RSAD2, RTN4, RUNX1, RXFP1, RXRA, S1PR1, SCTR, SDC4, SDHB, SDHC, SDHD, SEC11A, SEC13, SEC24B, SEC24C, SELP, SELPLG, SEMA3A, SEMA6D, SERPINB2, SERPINC1, SERPINE1, SERPINF2, SHC1, SHC3, SHISA5, SHMT1, SLC10A6, SLC12A4, SLC12A5, SLC13A4, SLC14A2, SLC16A1, SLC22A15, SLC22A3, SLC22A6, SLC22A7, SLC23A2, SLC24A1, SLC24A5, SLC25A1, SLC25A10, SLC25A32, SLC26A2, SLC27A2, SLC29A2, SLC2A1, SLC2A2, SLC30A3, SLC32A1, SLC33A1, SLC34A2, SLC35A2, SLC38A2, SLC39A1, SLC39A7, SLC44A4, SLC4A1, SLC5A7, SLC5A8, SLC6A15, SLC6A19, SLC6A8, SLC9A5, SLC9B2, SLCO1C1, SMAD1, SMAD2, SMAD3, SMAD4, SMAD5, SMARCA5, SMARCB1, SMARCC1, SMARCC2, SMUG1, SMURF1, SNCAIP, SOX12, SP1, SP3, SPHK1, SPHK2, SPR, SPTB, SRC, SRD5A2, SRD5A3, SREBF1, SREBF2, ST3GAL5, ST6GAL1, ST8SIA1, STAM, STARD4, STARD6, STAT1, STAT2, STAT3, STIM1, STK11IP, STRADB, STXBP1, SULT2A1, SUMF1, SUMO1, SYK, SYT2, TAAR5, TAAR8, TACR2, TAF11, TAF12, TAF13, TAP2, TAS2R10, TBCD, TBP, TBXA2R, TBXAS1, TCF7L2, TFAP2B, TFRC, TGFB2, TGFB3, TGIF1, THEM4, THY1, TICAM1, TICAM2, TIMM22, TIMP3, TIRAP, TKFC, TLE3, TLE4, TNFRSF10B, TNFRSF12A, TOR1A, TPH1, TPH2, TPI1, TPM4, TRA, TRADD, TRAF3, TRAF6, TRIO, TRPC3, TRPC7, TSC1, TSC2, TUBA4B, TUBB2A, TUBGCP2, TYK2, TYR, U2AF1, UBB, UBE2D1, UBE2I, UCK1, UCKL1, UGT1A1, UGT2A1, UGT2B10, UNC13B, UNC5B, UPF3B, USP6, USP7, USP9X, UST, UVRAG, VAMP7, VASP, VAV1, VAV2, VCAM1, VDR, VEGFA, VEGFC, VEGFD, VKORC1, VWF, WARS1, WDR1, WNT5B, XBP1, XPA, XRCC4, XRCC5, XRCC6, YWHAB, YWHAE, YWHAZ, ZBTB16, ZBTB17, ZFHX3, ZFP36L1, ZFR, ZNF143, ZNF282, ZNF285

Column: 41467_2024_48953_MOESM6_ESM.xlsx-Table_S3-5-Unnamed_5
Genes (978): ABCA1, ABCC2, ABCC3, ABCC5, ABCD1, ABL2, ABTB3, ACADL, ACAT1, ACE, ACE2, ACOX2, ACSL1, ACSL3, ACSM1, ACTB, ACTN1, ACTN2, ACTN3, ACTN4, ACTR2, ACYP1, ADAM10, ADCY1, ADCY3, ADCY4, ADH1A, ADH1C, ADORA2A, ADRB3, ADSL, AGL, AGO1, AGO2, AHSG, AKR1A1, AKR1C4, AKR1D1, AKT1, ALDH7A1, ALG5, ALG8, AMD1, AMPD1, AMT, AMY1A, AMY1B, ANGPT1, ANK2, ANP32A, ANXA2, AOC3, AOX1, AP1B1, AP1S1, AP1S2, AP2A2, AP2B1, APAF1, APIP, APOA2, APOA4, AQP7, ARF1, ARFGEF1, ARG1, ARHGAP24, ARHGAP29, ARHGAP39, ARHGDIA, ARHGEF1, ARHGEF18, ARRB1, ARSB, ATM, ATP1B2, ATP1B4, ATP2B3, ATP5PF, ATP6AP2, ATP6V0E1, ATP6V1G2, ATP8A2, ATP8B1, AVPR1A, AVPR2, AXIN1, AXIN2, B3GAT2, B3GNT4, B4GALT2, BAD, BANF1, BBC3, BCL2L1, BDH1, BGN, BHLHA15, BLVRB, BNIP3, BRAF, BRCA1, BRF2, BUB1B, C2, C4A, C6, C7, CA1, CAB39L, CACNA1A, CACNA2D1, CADM1, CADM2, CALM2, CAMK2A, CAMK2B, CAPN10, CARD16, CASK, CASP1, CASP2, CASP3, CASP7, CASP8, CAV1, CAV2, CAV3, CBX5, CCK, CCL11, CCL22, CCL23, CCL24, CCL5, CCNA2, CCNB1, CCT3, CD3E, CD3G, CD4, CD40, CD70, CD72, CD74, CD80, CDC20, CDC25A, CDC25B, CDC25C, CDC42, CDK1, CDK2, CDK5, CDK6, CDK8, CDKN1A, CDKN2A, CDKN2B, CDKN2D, CEL, CELA2B, CFLAR, CGA, CHAF1B, CHEK2, CHKB, CHPF2, CHRM2, CHRNA4, CHRNB2, CHRNB4, CHST7, CHUK, CKM, CKMT1B, CLTA, CLTC, CLTCL1, CNOT10, CNOT6, CNTFR, COL1A2, COL26A1, COL3A1, COL4A5, COX7B2, CPB2, CPLX1, CPS1, CPSF1, CPSF2, CPT1A, CPT2, CRADD, CREB1, CREBBP, CRMP1, CSF1, CSF3, CSNK1A1, CSNK2A1, CSNK2A2, CSTF3, CTBP1, CTDP1, CTNNB1, CTNND1, CTSK, CTSZ, CUL1, CWC15, CXCL13, CYBA, CYBB, CYP11A1, CYP1A2, CYP21A2, CYP24A1, CYP26A1, CYP27B1, CYP2A13, CYP2C8, CYP2U1, CYP39A1, CYP3A4, CYP3A43, CYP3A7, CYP4F3, CYP7A1, CYP7B1, CYSLTR1, DAB2IP, DAXX, DBNL, DCC, DDC, DEFA5, DEFB118, DFFA, DGAT1, DGAT2, DICER1, DIO2, DLG3, DLG4, DLST, DNA2, DNAH3, DNM1, DNMT3A, DPM1, DRD4, DSE, DSP, DST, DUSP1, DUSP4, DYNLL2, DYRK1A, EBF1, ECH1, ECHS1, ECI1, EDEM2, EDN3, EGF, EGLN3, EGR2, EIF1AX, EIF2AK2, EIF2B2, EIF4A1, EIF4A2, EIF4G1, EIF5A, EIF5A2, ENAH, ENTPD3, EP300, EPHA5, EPHA7, EPN1, EPS15L1, ERCC3, ESRRA, EXOSC5, EXOSC8, F10, F11, F12, F2R, F3, F8A2, FABP6, FADD, FANCB, FANCC, FANCD2, FASLG, FBXO5, FBXW11, FBXW2, FBXW7, FFAR1, FGF10, FGF2, FGF3, FGF6, FGF8, FGF9, FGFR1, FGG, FLNA, FLT1, FMO3, FMO4, FMOD, FN1, FNBP1, FOS, FOXP3, FRS2, FRS3, FSHB, FSHR, FUT7, FZD4, FZD7, G0S2, G6PC2, GAB1, GAB2, GABARAP, GABARAPL2, GABBR2, GABRA1, GABRA6, GABRB2, GAD2, GALNT5, GATAD2A, GATM, GCG, GCH1, GCK, GDF15, GGT5, GGT7, GINS4, GJD2, GJD3, GK, GLB1, GMPPA, GNA11, GNA12, GNAI1, GNAI3, GNAO1, GNB1, GNG12, GNG13, GNGT2, GOT1, GOT2, GPC1, GPR55, GPT, GRB2, GRHPR, GRIA1, GRIK4, GRIN2C, GRIN2D, GRM2, GSR, GSTM1, GSTM2, GSTM3, GSTO1, GSTZ1, GTF2F1, GTF2H1, GTF2H4, GTF3A, GUCY1A2, GYG1, GZMB, H2AC14, H2AX, H2BC12L, H3-3B, H3-4, H4C1, HAO1, HARS2, HBA1, HBA2, HBB, HCN4, HCRTR1, HDAC1, HDAC2, HDAC4, HEXA, HEXB, HGF, HIBADH, HLA-A, HLA-B, HLA-C, HLA-DRA, HMBS, HMGB2, HMGCS1, HMGCS2, HMMR, HNF1B, HNF4G, HPCAL1, HPSE2, HS3ST6, HSD3B1, HSP90AA1, HSPA1L, HSPA5, HSPB2, HTR1E, HTR2C, HUWE1, IDH3G, IDI1, IDI2, IFIH1, IFNA1, IFNA16, IFNGR1, IFNGR2, IGF1, IGF2BP1, IGFALS, IL10, IL10RB, IL13, IL15RA, IL18, IL1B, IL1R1, IL1R2, IL2, IL3, IL37, IL4, IL5, IL5RA, IL6, ILK, IMPDH1, INSR, IRAK1, IRS2, ITCH, ITGA2, ITGA3, ITGA4, ITGA5, ITGAL, ITGB1, ITGB3, ITGB5, ITPK1, ITPR2, JAG1, JUN, JUP, KAT2B, KCND1, KCNJ6, KCNK9, KCNMB3, KDELR1, KDM4C, KDR, KIDINS220, KIF18A, KIF4B, KIR3DL1, KIRREL3, KLB, KLHL24, KLK2, KLRC3, KLRD1, KRAS, KREMEN2, KRT4, KYNU, L1CAM, LAMA5, LAMB1, LAMB2, LAMB3, LARS2, LEFTY1, LHB, LIG1, LIG4, LIMK1, LIPE, LMO4, LNPEP, LPAR3, LPAR6, LRAT, LRP2, LRRN3, LSM1, LSP1, LUM, LYN, MAGED1, MAN1B1, MAP2K1, MAP2K2, MAP2K3, MAP3K1, MAP3K2, MAP3K4, MAP4K1, MAPK1, MAPK11, MAPK13, MAPK14, MAPK9, MAPT, MARCKS, MARS2, MASP1, MAT2B, MATK, MBD2, MBOAT4, MBTPS2, MCF2, MCM8, MDH2, MED4, MED9, MEF2C, MEF2D, MGAT1, MITF, MLH1, MLST8, MLXIPL, MMAB, MMP1, MMP2, MMP9, MOCS1, MOGAT3, MPG, MRE11, MRI1, MSN, MST1, MST1R, MT-CO2, MTHFD1, MTHFR, MTMR2, MTMR6, MTOR, MUC19, MX1, MX2, MXD1, MYH3, MYOD1, NADSYN1, NCAN, NCBP1, NCOA1, NCOA3, NECTIN4, NEDD4, NEUROG3, NFATC1, NFATC2, NFATC3, NFIA, NFKB1, NFKBIA, NFKBIB, NFYB, NME1, NMT2, NOD1, NODAL, NOG, NOS3, NOTCH1, NOTCH2, NOTCH4, NPPA, NPY4R, NR1H3, NR5A2, NRCAM, NRG1, NRG2, NT5C3A, NT5E, NTRK1, NUMA1, NUP153, NUP210, NUP214, NUP62, NUP93, OCLN, OLIG1, OPN1LW, OR2L5, OR4P4, ORC1, ORC2, ORC5, ORC6, OXCT1, P2RX1, P2RY11, P3H1, PACS1, PAK1, PANK1, PANK2, PANX1, PAPSS2, PAQR5, PARP1, PATJ, PAX6, PCK1, PDCD1LG2, PDE6G, PDE6H, PDGFC, PDGFRA, PDGFRB, PDHA1, PDPK1, PECR, PEX19, PFKFB1, PGAM1, PGAM2, PGM3, PHKA2, PHYH, PI4K2B, PIGO, PIGU, PIK3CA, PIK3CD, PIK3R1, PIK3R4, PIKFYVE, PKMYT1, PLA2G12B, PLA2G1B, PLA2G2A, PLA2G2C, PLA2G2D, PLA2G2F, PLA2G4A, PLA2G4D, PLA2G4E, PLA2G6, PLAU, PLAUR, PLCD1, PLCG1, PLCL2, PLD2, PLIN1, PLK1, PMAIP1, PML, PMM1, PNPLA2, POLA2, POLE2, POLR2B, POLR3A, POLR3GL, PON2, POU2F2, PPA1, PPARA, PPARG, PPCDC, PPIL2, PPP1CA, PPP1CB, PPP1R12A, PPP1R12B, PPP2R1A, PPP2R5B, PPP2R5C, PPP2R5D, PPT2, PRG2, PRIM2, PRKAB2, PRKACB, PRKAG1, PRKAG2, PRKAG3, PRKAR1A, PRKCA, PRKCB, PRKCD, PRKCE, PRKCG, PRKCI, PRL, PRLR, PROS1, PSEN1, PSEN2, PSENEN, PSMB9, PSMC4, PSMC6, PTCH1, PTCH2, PTEN, PTGDR2, PTGER1, PTGER2, PTPN11, PTPN2, PTPRC, QPRT, RAB2A, RAB3A, RAC1, RAD51C, RAMP3, RAN, RANBP1, RASA1, RASGRF1, RASGRP2, RBL1, RBP7, RBSN, RBX1, RECQL, REV1, RFC2, RFC3, RFC5, RHEB, RHOA, RIGI, RIPK1, RIPK3, RND1, RNF41, RPA1, RPA2, RPA3, RPL21, RPL23, RPL24, RPL30, RPN1, RPS6, RPS6KA1, RPS6KA3, RPS6KB1, RPS9, RRM1, RSU1, RUFY1, RUNX1, RXFP2, RXRA, S100A2, S100B, SAP30, SATB1, SCAMP2, SDHA, SDHB, SDHC, SDHD, SEC13, SELP, SELPLG, SERPINA1, SERPINB2, SERPIND1, SETDB2, SHC1, SHMT2, SIRT1, SLC10A1, SLC11A1, SLC11A2, SLC12A6, SLC13A5, SLC22A1, SLC22A16, SLC22A2, SLC22A6, SLC23A2, SLC24A4, SLC25A10, SLC26A9, SLC28A2, SLC2A2, SLC30A3, SLC30A6, SLC34A1, SLC35A2, SLC35C1, SLC35G6, SLC39A1, SLC39A6, SLC44A5, SLC47A1, SLC4A2, SLC5A5, SLC6A18, SLC6A19, SLC7A7, SLC9A6, SLC9B1, SLCO4A1, SMAD2, SMAD4, SMAD5, SMARCC1, SMPD1, SMURF2, SNRPA, SORD, SPEN, SPHK1, SPHK2, SPHKAP, SPR, SQOR, SQSTM1, SRC, SREBF2, SRF, SST, ST8SIA4, ST8SIA5, STAG2, STAM2, STARD5, STARD6, STAT1, STAT2, STAT3, STAT4, STING1, STRADA, SULT1A2, SULT1C4, SUMF1, SUMF2, SUMO1, SUMO3, SYK, SYT1, TAAR5, TAAR6, TAAR8, TAC3, TAF11, TAF12, TAF13, TALDO1, TAP1, TAPBP, TAS2R13, TAT, TBCC, TBX1, TCF7L1, TDG, TERT, TFB2M, TFDP1, TFRC, TGFB1I1, TGFB2, TGFB3, TGIF1, THEM4, THRB, TIA1, TICAM1, TIMM21, TIMP4, TK1, TLE1, TLE2, TLE3, TLR9, TNF, TNFRSF1A, TNFSF13, TNK2, TOP3A, TOP3B, TP53, TPM2, TPM4, TRAF1, TRAF6, TRAP1, TRIO, TRPC4, TRPC7, TRPV6, TSC1, TSC2, TUBA4A, TUBGCP3, TXN, TYMS, TYROBP, UBC, UBE2E1, UBE2I, UBL4A, UGT1A1, UGT2A1, UGT2B15, UNC5C, UPB1, UQCRC1, UROC1, USP8, VAMP2, VAMP8, VAV2, VBP1, VCAM1, VDR, VKORC1, VPS37B, VWF, WARS1, WASL, WFS1, WNT8B, WNT9A, WWP1, XRCC4, XRCC6, YIPF6, YWHAB, YWHAZ, ZBTB17, ZBTB7A, ZDHHC21, ZNF143, ZNF473, ZW10

Column: 41467_2024_48953_MOESM6_ESM.xlsx-Table_S3-5-Unnamed_6
Genes (1026): ABCA1, ABCA3, ABCD3, ABCG2, ACAA1, ACAT1, ACOT8, ACOX1, ACSL1, ACSL3, ACSL6, ACTA1, ACTN1, ACTN2, ACTN3, ACTN4, ACTR2, ACVR1B, ADCY1, ADCY2, ADCY8, ADGRG1, ADH1B, ADRA1B, ADRA2A, ADRA2C, AGER, AGO1, AGO3, AGT, AGTR1, AGTR2, AGXT, AIMP2, AK1, AKAP8, AKR1B1, AKT1, AKT2, ALAS1, ALB, ALDH6A1, ALG5, ALG6, ALOX5AP, AMACR, AMHR2, AMPD2, AMY1B, AMY1C, ANAPC10, ANGPT1, ANGPT2, ANK1, ANP32A, ANXA3, AP1B1, AP1S1, AP2A1, AP2A2, AP2S1, APIP, APOA2, APOA5, AQP8, AQP9, ARF1, ARFGEF1, ARG2, ARHGAP28, ARHGAP29, ARHGEF1, ARHGEF15, ARNT, ARPC3, ARTN, ASAH1, ASMT, ASNS, ASS1, ATG12, ATG13, ATM, ATP1A2, ATP1B1, ATP1B3, ATP1B4, ATP2B2, ATP2B4, ATP5ME, ATP6V0E1, ATP6V1G3, AURKA, AVPR1B, AXIN1, B2M, B3GALT4, B3GALT6, B3GAT3, B3GNT3, BAD, BBC3, BCL10, BCL2, BCO1, BDH1, BDNF, BLVRA, BMX, BRAF, BRCA1, BRCA2, BRF1, BRF2, BTG1, C1S, C2, C4BPA, C7, C9, CA4, CAB39, CACNA2D1, CACNA2D2, CACNA2D3, CADM1, CADM3, CALM2, CALM3, CAMK1G, CAMK2B, CAPN11, CAPN14, CARD6, CASK, CASP3, CASP6, CASP7, CASP8, CASP9, CAV1, CBL, CBX3, CBX4, CCL2, CCL21, CCNB2, CCNH, CCNO, CCT2, CD14, CD2, CD28, CD3D, CD3E, CD3G, CD4, CD72, CD80, CDC16, CDC20, CDC25A, CDC25B, CDC25C, CDC34, CDC42, CDC6, CDC7, CDH1, CDH10, CDK1, CDK19, CDK5, CDK6, CDK7, CDKN1A, CDKN2A, CDX2, CDX4, CES5A, CFB, CFLAR, CGN, CHKA, CHPF, CHPF2, CHRM5, CHRNA3, CHRNA4, CHST7, CHUK, CIDEB, CISH, CKM, CKMT1A, CLDN12, CLTC, CMA1, CNOT6, CNOT7, CNTF, CNTN2, CNTN6, COASY, COL1A1, COL1A2, COL24A1, COL4A1, COL4A5, COMT, COPB2, COX7B2, CP, CPSF2, CPSF3, CR2, CRADD, CREB1, CREM, CRNKL1, CS, CSF2, CSHL1, CSK, CSNK2A1, CSTF3, CTNS, CUL1, CYB5A, CYBA, CYP11B2, CYP1A1, CYP1A2, CYP26A1, CYP26C1, CYP2C18, CYP2C8, CYP2C9, CYP2E1, CYP2R1, CYP3A4, CYP3A43, CYP3A5, CYP4A11, CYP4F11, CYP4F8, CYP7B1, CYP8B1, DBNL, DCK, DCTN3, DEFA5, DEFA6, DFFA, DHCR24, DIABLO, DIO1, DIO3, DIS3, DKK1, DLD, DLL1, DLX5, DNM1, DNM2, DNMT3B, DPM2, DPYD, DPYS, DPYSL2, DRD5, DUSP1, DUSP2, DUSP4, DYNLL2, E2F3, ECH1, EDEM3, EGF, EGFR, EIF1AX, EIF2AK2, EIF2S2, EIF2S3, EIF4A1, EIF4E, EIF4EBP1, ELK1, ELL, ELMO1, ELOVL5, ENPP1, EPHX2, EPN1, ERBIN, ERVW-1, ESR1, EXOSC7, F10, F13A1, F2, F2R, F8A3, FANCF, FARS2, FAS, FASLG, FBXO2, FBXW4, FBXW9, FES, FGF18, FGF20, FGF22, FGF3, FGF9, FGFR1, FGFR4, FGG, FLT4, FMO5, FN1, FOS, FOSB, FOXO3, FPR2, FRS2, FRS3, FSHR, FTCD, FUCA2, FURIN, FUT6, FUT8, FYB1, FYN, GAB1, GAB2, GABARAPL1, GABRA1, GABRA5, GABRA6, GAD1, GAD2, GADD45A, GALNT4, GANC, GATA4, GCG, GCH1, GCLC, GDA, GDF10, GFPT1, GFPT2, GFRA2, GGCX, GGT7, GH1, GINS4, GIP, GJA10, GJC1, GJD2, GLCE, GLI2, GLS2, GLYCTK, GMPPB, GNA11, GNAI1, GNAL, GNAQ, GNB1, GNG13, GNG2, GOT1, GP1BA, GP5, GPR161, GPT2, GPX2, GPX3, GRB7, GRIA1, GRIK5, GRIN1, GRIN2C, GRIN2D, GRK1, GRM1, GRN, GSS, GSTM1, GSTP1, GTF2F2, GTF2H1, GTF2H2, GTF3A, GTPBP2, GUCA1C, GUCY1A2, GYG2, GZMA, GZMB, H2AX, H3-4, H4C1, HAAO, HADH, HADHA, HAGHL, HAL, HBA1, HDAC1, HDAC2, HDAC3, HES1, HEXB, HGD, HIPK3, HJV, HLA-A, HLA-DRA, HMGA1, HMGB1, HMGCS1, HMGCS2, HNF1B, HPCAL1, HPD, HRAS, HS3ST4, HSD17B4, HSD3B2, HSP90AA1, HSP90AB1, HSPA2, HSPA5, HSPA6, HSPE1, HTR1A, HTR1B, HTR1E, HTR1F, HTR2C, HUS1, HUWE1, IAPP, IDH3G, IDI2, IFNA17, IFNGR1, IFNGR2, IFRD1, IGF1, IGF2, IGF2BP3, IGFBP5, IL10, IL10RA, IL13, IL18, IL19, IL1B, IL1R2, IL2, IL23A, IL4, ILK, IMPDH2, INHBA, INS, INS-IGF2, INSL3, INSR, INSRR, IQSEC1, IRF1, IRF9, IRS2, ISL1, ITCH, ITGA11, ITGA2, ITGA2B, ITGA3, ITGA4, ITGA5, ITGB4, JAG1, JAG2, JUN, JUP, KAT2B, KCNA2, KCNG3, KCNH5, KCNJ10, KCNJ11, KCNJ8, KCNK13, KCNK9, KCNN1, KERA, KIDINS220, KIF4A, KIF9, KIR3DL2, KITLG, KLHL20, KLRC4, KPNB1, KREMEN2, KRT8, L1CAM, LAMA2, LAMB2, LAMB3, LARS1, LCAT, LCK, LCLAT1, LEFTY2, LGMN, LIF, LIG1, LIG3, LIG4, LIMK1, LIMK2, LNPEP, LPAR4, LSM6, LSS, LTB4R2, LY96, LYVE1, LYZ, MADCAM1, MAG, MAMLD1, MANEA, MAOA, MAOB, MAP2K1, MAP2K3, MAP3K1, MAP3K2, MAPK1, MAPK10, MAPK11, MAPK13, MAPK14, MAPK15, MAPK3, MAPK8, MAPKAPK2, MAPT, MARS2, MAT1A, MAVS, MBD2, MBD3, MCCC1, ME1, MED6, MED9, MEF2C, MEF2D, MET, MFNG, MITF, MLST8, MLX, MME, MMP1, MMP3, MMP7, MMP9, MOCS2, MOGAT2, MOGS, MRE11, MRI1, MSN, MST1, MTHFD2, MTHFR, MTHFS, MTMR7, MTR, MUC5AC, MX1, MYBPH, MYH4, MYL6, MYOD1, MYOF, MYT1, MZF1, NAGA, NAPRT, NCAN, NCBP1, NCBP2, NCF1, NCKAP1, NCOA1, NCOA3, NCOA6, NDE1, NDUFA1, NECTIN3, NEDD8, NEUROD1, NFATC1, NFATC2, NFATC3, NFATC4, NFKBIA, NFYC, NGEF, NGF, NLRC4, NLRP3, NME1, NME2, NOS1, NOS3, NOTCH1, NOTCH2, NOTCH4, NR1H3, NR1H4, NR5A1, NRF1, NRG1, NRG2, NT5C2, NTHL1, NTN1, NTRK1, NUMA1, NUP133, NUP153, NUP210, NUP214, OAS1, OCRL, ODF2, OGN, OLIG2, OMD, OR2L2, OR2L3, ORC1, ORC2, ORC4, ORC5, OSM, P2RY1, P2RY12, P2RY4, PABPN1, PAH, PANK2, PARP1, PARP3, PARVB, PAX6, PC, PCYT1B, PDE10A, PDE6G, PDE6H, PDE7B, PDGFB, PDGFRA, PDHA1, PDHX, PDPK1, PDX1, PDYN, PDZK1, PECR, PELI3, PFKM, PGAP1, PGD, PHKA2, PI4K2A, PI4KB, PIGK, PIGQ, PIK3C2A, PIK3CA, PIK3CB, PIK3R1, PIK3R3, PIK3R4, PIK3R6, PILRA, PLA2G1B, PLA2G2A, PLA2G2C, PLA2G2D, PLA2G2F, PLA2G4A, PLA2G4E, PLAU, PLAUR, PLCB1, PLD1, PLIN1, PLK1, PMM1, PNPLA3, PNPLA8, PNPO, POLA1, POLR2C, POLR2J2, POLR2J3, POLR3A, POLR3B, POLR3GL, POMC, PPARA, PPBP, PPIA, PPP1R1B, PPP2CA, PPP2R1A, PPP2R1B, PPP2R3B, PPP2R5B, PPP2R5D, PPP2R5E, PPT1, PRDM4, PRIM1, PRIM2, PRKAB1, PRKAB2, PRKACA, PRKAG2, PRKAG3, PRKAR1A, PRKAR1B, PRKAR2B, PRKCA, PRKCB, PRKCD, PRKCE, PRLR, PRNP, PSIP1, PSMB9, PSMC4, PSMC5, PSMC6, PTCH1, PTGDR2, PTGER1, PTGER3, PTGIR, PTK2, PTPN11, PTPN12, PYGM, QRFP, RAB27A, RAB3A, RAB5A, RACK1, RAF1, RANGAP1, RAP1B, RAP1GAP, RARS2, RASA1, RASGRP3, RBL1, RBX1, RCC1, RELA, RELB, RETN, RFC2, RFC3, RHOA, RHOG, RHOQ, RIPK1, RNASE3, RNF135, RNF41, ROCK1, ROCK2, RPA1, RPA2, RPA3, RPL26, RPL36A-HNRNPH2, RPN2, RPS6, RPS6KA2, RPS6KB1, RPS7, RPS9, RRH, RRM1, RUFY1, RUVBL2, S100A2, S1PR4, SACM1L, SCD5, SCP2, SCRIB, SDC3, SDHA, SDHB, SDHC, SEC23A, SEC24B, SELL, SEMA6A, SETDB1, SFTPD, SGSH, SH3GLB1, SHC1, SHH, SHMT1, SI, SIRT1, SIRT5, SLC10A1, SLC10A2, SLC11A2, SLC12A1, SLC12A5, SLC13A1, SLC16A1, SLC20A1, SLC22A1, SLC22A3, SLC24A1, SLC26A4, SLC29A1, SLC2A1, SLC2A3, SLC30A3, SLC30A5, SLC30A6, SLC32A1, SLC35A1, SLC35D2, SLC38A1, SLC39A14, SLC4A3, SLC5A8, SLC6A14, SLC6A15, SLC6A3, SLC7A8, SLC9A7, SLC9B2, SLCO4C1, SLIT2, SMAD1, SMAD2, SMAD4, SMAD5, SMARCC1, SMARCC2, SMARCE1, SMC1A, SMC1B, SMURF1, SMURF2, SNF8, SNRPD3, SOD3, SOS2, SOX13, SP100, SPAG9, SPEN, SPHK1, SPHK2, SQOR, SQSTM1, SRC, SRD5A2, SRD5A3, SREBF2, SRF, SRGAP3, SRRM1, ST8SIA2, STAT1, STAT2, STAT3, STAT4, STIL, STRADB, STS, STX1A, STX4, STX8, SULT1A2, SULT2A1, SULT2B1, SUMF2, SUOX, SYK, SYNJ2, SYT1, TAAR6, TAB3, TAC1, TAF11, TAF12, TAP1, TAS2R14, TBCB, TCF7L1, TCP1, TEC, TESK1, TF, TFDP1, TFPI, TFPI2, TFR2, TG, TGFB2, TGFB3, TGFBR2, THBS1, TIAM1, TICAM1, TIMP1, TINF2, TJAP1, TKFC, TLE1, TLE2, TLE4, TNF, TNFRSF10B, TNFRSF10D, TNFRSF1A, TNFSF13, TNKS, TNRC6A, TP53, TP73, TPI1, TPK1, TPM3, TPM4, TRADD, TRAF1, TRAF2, TRAF3, TRAP1, TRPC3, TRPC4, TRPC5, TSC1, TSC2, TSHB, TUBA4A, TUBA8, TXNRD1, TYK2, TYROBP, UAP1, UBA2, UBB, UBC, UBE2A, UBE2C, UBE2I, UBE2V1, UGGT2, UGT1A1, UGT1A4, UGT2B15, ULBP1, UMPS, UNC5A, UNC5B, UQCRQ, UROS, USP1, VAMP1, VARS1, VAV1, VCAM1, VDR, VEGFA, VEGFC, VIM, VPS37D, VWF, WNT5A, WNT8A, WWC1, WWP1, XAB2, XBP1, XIAP, XRCC4, XRCC6, YIF1A, YIPF6, YWHAZ, ZAP70, ZBTB17, ZBTB32, ZFP2

Column: 41467_2024_48953_MOESM6_ESM.xlsx-Table_S3-5-Unnamed_7
Genes (982): ABCA10, ABCA6, ABCC1, ABCC8, ABHD5, ACMSD, ACSL1, ACSL5, ACSL6, ACTA2, ACTN1, ACTN2, ACTN3, ADAM12, ADAM17, ADCY3, ADCY9, ADCYAP1R1, ADH1A, ADH6, ADO, ADRA1B, ADRB2, ADSL, AGO1, AGPAT1, AGT, AGTR1, AGTR2, AK2, AKR1A1, AKR1C3, AKR1C4, AKR7A2, AKT1, ALB, ALDH1A3, ALDH6A1, ALG3, ALG5, ALOX12, ALYREF, AMOT, AMPD1, AMPD3, AMT, AMY1B, AMY1C, ANAPC11, ANAPC4, ANGPT1, ANXA2, AP1B1, AP1S1, AP2A1, AP2A2, AP2B1, APAF1, APC, APH1B, APIP, APOA1, APOA4, APOA5, APP, AQP5, AQP7, ARAP2, ARG2, ARHGAP26, ARHGEF1, ARNT, ARPC1B, ARPC4, ARRB2, ARSK, ASL, ASMT, ASNS, ATG10, ATG12, ATP11C, ATP1B3, ATP2A1, ATP2A3, ATP5PB, ATP6V0B, ATP6V0E2, ATP6V1G3, ATP6V1H, AXIN1, AZGP1, B3GALT4, B3GALT5, B3GAT1, B3GAT2, B3GNT2, B3GNT7, BAAT, BAD, BANF1, BBOX1, BCL2, BGN, BIK, BRAF, BRCA1, BRF1, BRF2, C3, C4BPB, C8A, C9, CA5B, CACNA1A, CACNA2D1, CACNA2D2, CACNA2D4, CACNB2, CALCA, CALM1, CALM2, CALM3, CAMK1, CAMK2A, CAMK2B, CAPN12, CAPNS1, CAPZA1, CASP1, CASP10, CASP3, CASP9, CAT, CAV1, CCAR1, CCL20, CCNA1, CCNA2, CCNB1, CCND1, CCND2, CCNE1, CCNT1, CD2, CD247, CD28, CD3G, CD4, CD80, CDC20, CDC25A, CDC25B, CDC25C, CDC42, CDC6, CDH11, CDK1, CDK6, CDK7, CDK9, CDKN1A, CDKN2A, CFHR3, CFLAR, CGA, CGN, CHAT, CHD4, CHERP, CHKB, CHL1, CHPF, CHPF2, CHRM3, CHRNA3, CHRNA6, CHRNB4, CHUK, CISH, CIT, CKMT1A, CLASP1, CLDN7, CLTB, CMA1, CNGB1, CNOT7, CNOT8, COL1A1, COL1A2, COL4A3, COL4A4, COL5A2, COMT, COPB1, COQ2, COQ7, CPOX, CPSF1, CPSF3, CPT1A, CRADD, CRAT, CREB1, CRIPTO, CROT, CSF1, CSF3, CSK, CSNK2A1, CTNNB1, CXCL10, CYP11B1, CYP19A1, CYP1A2, CYP21A2, CYP24A1, CYP26A1, CYP2C19, CYP2C8, CYP2C9, CYP2D6, CYP2R1, CYP39A1, CYP3A4, CYP46A1, CYP4A11, CYP8B1, DAPK1, DAXX, DCN, DDOST, DDX54, DECR1, DEFA3, DERA, DHCR24, DHFR, DHODH, DHPS, DKK1, DKK2, DLG4, DLK1, DNAH8, DNM3, DNTT, DOK1, DPYD, DSG1, DTNBP1, DUSP1, DUSP4, DYNC1LI2, ECHS1, EEF2, EGFR, EHHADH, EIF2AK1, EIF2AK2, EIF2S2, EIF4G3, ELK1, ELK3, ELOVL5, ELOVL6, ELP1, ENOPH1, ENPP1, ENTPD3, ENTPD4, EPHA8, EPHB1, ERCC1, EREG, ERN1, ESR1, ETNK2, ETV1, EVL, EXOSC6, EXOSC8, EXOSC9, F10, F12, F2, F2R, F3, FADD, FANCA, FANCC, FANCE, FAS, FASLG, FASN, FBL, FBXO17, FBXO5, FBXW11, FBXW7, FCGR2B, FES, FGF1, FGF17, FGF20, FGF23, FGF4, FGFR2, FGG, FHL2, FHL5, FN1, FOS, FOXO3, FOXO4, FPR1, FRS2, FURIN, FUT1, FUT9, FYN, GAB1, GAB2, GABBR2, GABRA1, GABRA4, GABRA5, GABRB1, GAD1, GAD2, GALC, GALNS, GALNT3, GAPDHS, GATA3, GBF1, GCG, GCK, GFPT2, GFRA1, GGH, GGT1, GIP, GJB3, GLA, GLI1, GLS, GNA12, GNAI1, GNAI2, GNAQ, GNAZ, GNB1, GNB3, GNG12, GNG13, GNGT1, GNRHR, GNS, GOT1, GP1BB, GP6, GPAA1, GPHN, GPRC5A, GPX2, GRB2, GRIN1, GRIN2C, GRIN2D, GRP, GSS, GSTM1, GSTM2, GSTP1, GSTT1, GTF2B, GTF2F1, GTF2H1, GTF2H2, GTF2H3, GTF3A, GUCA1B, GZMB, H1-0, H2BC12L, H3-3A, H4C1, HBA1, HCK, HDAC1, HDAC2, HEPHL1, HEXB, HIF1A, HIF3A, HIPK2, HLA-A, HLA-B, HLA-C, HLA-DRB5, HLA-G, HMGB1, HMGCS1, HNF1B, HNRNPAB, HRAS, HS3ST5, HSD17B12, HSD17B4, HSD3B1, HSD3B2, HSP90AA1, HSPA2, HSPA4, HSPA5, HSPA8, HSPB1, HSPG2, HTR1B, HTR2A, HTR2C, HYI, ICAM1, IFNA16, IFNA17, IFNB1, IFNGR1, IGF1, IGF1R, IGF2, IGFBP4, IGFBP5, IKBKB, IKBKG, IL11RA, IL15, IL18, IL1R1, IL1R2, IL2, IL21R, IL3, IL5, IL6, INHBC, IRAK2, IRS2, IRX4, ISL1, ITGA10, ITGA11, ITGA2, ITGA3, ITGA4, ITGA5, ITGAM, ITGAV, ITGB3, ITGB4, ITGB7, ITPKA, ITPR2, JUN, KAT2A, KAT2B, KCNA3, KCND2, KCNG4, KCNJ11, KCNK16, KCNMA1, KCNMB4, KDELR2, KIF23, KIF2B, KIT, KITLG, KLKB1, KLRC3, KRAS, KRT14, KRT5, KRT7, KYAT1, L1CAM, LAMA5, LAMB1, LAMB2, LAMC1, LCK, LDLR, LEFTY1, LEPR, LGMN, LIFR, LIG1, LIMK1, LIMK2, LIMS1, LIPA, LMO4, LPAR4, LPL, LSM5, M6PR, MADD, MAF, MAFA, MAGED1, MAOA, MAP2K1, MAP2K3, MAP3K1, MAP3K2, MAP3K7, MAPK1, MAPK10, MAPK11, MAPK12, MAPK13, MAPK14, MAPK3, MAPK8, MAPT, MARS2, MAT1A, MATK, MAVS, MCCC1, MCCC2, MCM4, MED13L, MED4, MED7, MEF2C, MIS18A, MITF, MLH1, MLST8, MMP1, MMP2, MMP7, MMP9, MOGS, MPST, MRE11, MSH2, MTAP, MTM1, MTMR1, MTOR, MUC3A, MUC5AC, MUC5B, MYH9, MYL2, MYL5, MYO5A, MYOG, MYT1, NAA10, NAT1, NCALD, NCBP1, NCBP2, NCF1, NCOA1, NCOA6, NCOR2, NECTIN2, NEURL1, NEUROG3, NFASC, NFATC1, NFATC2, NFATC3, NFIA, NFKB1, NFKB2, NFKBIA, NFYC, NGF, NHP2, NMNAT3, NOD2, NOTCH1, NOTCH2, NR0B1, NR0B2, NR1H2, NR1H3, NR1I2, NR3C2, NRCAM, NRG1, NRG2, NRG3, NUDT12, NUP133, NUP153, NUP155, NUP210, NUP214, NUP93, NUP98, OCRL, OGG1, OGN, OPN1MW, OR1F1, OR1J2, ORAI1, ORC1, ORC2, ORC3, ORC4, OXSM, OXT, P2RX7, PABPN1, PACS1, PAK5, PANK3, PARD3, PARN, PARP1, PAX6, PAX7, PCCB, PDE6G, PDE6H, PDGFA, PDGFC, PDGFRB, PDHA1, PDHB, PDHX, PDPK1, PDXP, PDYN, PECAM1, PELI2, PEX19, PFKFB1, PFKL, PGAM2, PGM2, PHKB, PHOX2B, PHPT1, PI4KA, PICK1, PIGC, PIGX, PIK3C3, PIK3CA, PIK3CB, PIK3CG, PIK3R1, PIK3R2, PIK3R4, PILRB, PINK1, PLA2G2A, PLA2G2C, PLA2G4A, PLA2G4D, PLA2G4E, PLA2G4F, PLAT, PLAU, PLAUR, PLB1, PLBD1, PLCB2, PLCG1, PLCH1, PLCL2, PLD4, PLEKHG6, PLK1, PLTP, PLXNB1, PMAIP1, PML, PNKP, POFUT1, POLA2, POLR2D, POLR3A, POLR3B, POLR3C, POLRMT, POU2F1, PPARA, PPCS, PPP1CA, PPP1CB, PPP1R12B, PPP1R1B, PPP2CA, PPP2R1A, PPP2R1B, PPP2R3B, PPP2R5B, PPP2R5D, PPP2R5E, PPP3CA, PPP3R1, PRIM1, PRIM2, PRKAB1, PRKAB2, PRKACG, PRKAG1, PRKAG2, PRKAG3, PRKAR1A, PRKAR1B, PRKAR2A, PRKAR2B, PRKCA, PRKCB, PRKCD, PRKCE, PRKCI, PRKCZ, PRKG2, PRLR, PROS1, PRPF6, PSIP1, PSMB9, PSMC2, PSMC4, PSMC5, PSMC6, PTAFR, PTCH2, PTEN, PTGER2, PTGES2, PTGES3, PTGIR, PTGS1, PTH1R, PTK2, PTN, PTPN11, PTPN13, PTPN6, PTPRC, PYCR1, QRFPR, RAB11A, RAB9A, RAC1, RACK1, RAD23B, RAF1, RARB, RASGRF2, RBPJ, RBX1, RCC1, RENBP, RFC1, RFC3, RFXANK, RHOD, RIGI, RIMS1, RNF125, ROCK1, RPA1, RPA2, RPL23, RPL24, RPL28, RPS3A, RPS6, RPS6KA1, RPS6KA3, RPS6KA5, RRAS, RUNX1, RUNX2, RXFP3, S1PR3, SAE1, SAR1B, SCAP, SCO1, SCP2, SDCBP, SDHC, SDHD, SEC23B, SEMA4D, SEMA5A, SFTPD, SGO1, SGPP2, SH3GLB1, SH3KBP1, SHC1, SHC2, SIRT1, SIRT6, SLC10A2, SLC12A2, SLC12A6, SLC13A4, SLC17A6, SLC22A2, SLC22A3, SLC23A1, SLC25A11, SLC25A18, SLC25A20, SLC25A21, SLC25A32, SLC25A6, SLC26A7, SLC29A4, SLC2A10, SLC2A14, SLC30A2, SLC30A5, SLC30A6, SLC31A1, SLC35D1, SLC38A2, SLC39A8, SLC44A2, SLC4A1, SLC4A10, SLC67A1, SLC6A13, SLC6A14, SLC6A18, SLC7A9, SLC8B1, SLC9A1, SLC9A8, SLCO1C1, SLPI, SMAD1, SMAD4, SMAD5, SMARCA2, SMARCB1, SMARCC2, SMARCE1, SMC1A, SMURF1, SMURF2, SNRPD2, SOD1, SOS1, SOX10, SP3, SPECC1L, SPHK1, SQOR, SRD5A2, SREBF2, SRF, SRGAP2, SRGN, SRPRA, SSTR2, ST6GAL1, STAR, STAT1, STAT3, STAT4, STIM1, STS, STX10, SULT1A1, SULT1B1, SULT1C4, SULT2B1, SUMO1, SUOX, SUPT4H1, SYK, SYN1, SYT1, TAB2, TAF10, TARBP2, TAS2R16, TBK1, TCEA1, TCP1, TEC, TERF1, TFDP1, TFPI2, TGFB2, THRA, TJP1, TLE1, TLE2, TLN1, TLR8, TLR9, TNF, TNFAIP3, TNFRSF10C, TNFRSF11B, TNFRSF1A, TNFRSF1B, TNFSF4, TNNC1, TNRC6B, TOLLIP, TP53, TPM2, TPM3, TPMT, TRAF2, TRAF3, TRAF6, TRAP1, TRPC3, TRPC4, TSC1, TSC2, TUBA8, TUBB2A, TUBB2B, TUBGCP6, TWIST1, TYK2, TYMS, UBA52, UBB, UBE2C, UBE2D3, UBE2F, UBE2I, UBE2T, UBE3A, UGGT1, UGT1A1, UGT1A9, UGT2A1, UGT2B17, ULBP3, UMPS, UNC5B, UPP2, UROD, VAMP2, VAV2, VAV3, VBP1, VCAM1, VEGFA, VPS37B, VPS37C, VWF, WDR77, WNT5A, WNT5B, WNT9B, XDH, XPNPEP2, XRCC1, XRCC4, XYLT1, YARS2, ZAP70, ZBTB17, ZBTB32, ZFP1, ZFYVE16
